Paper: PMC6225272
Gene lists read by software from the paper's tables and supplementary files (Rummagene). Names were converted to human gene symbols, whatever the organism studied; row order is not kept.

Column: molecules-23-02385.nxml--Name
Caption: PPI network in the STRING server. The correlative proteins or pathways are shown in **Table 2**  Proteins related to aconitine alkaloids induced cardiotoxicity extracted from 274 articlesRYR2RYR1GJA1SLC8A1ATP2A1KCNH2SCN3ASCN2ASCN8ASCN1ASCN4AKCNJ3
Genes (12): ATP2A1 GJA1 KCNH2 KCNJ3 RYR1 RYR2 SCN1A SCN2A SCN3A SCN4A SCN8A SLC8A1
